Gene lists read by software from the paper's tables and supplementary files (Rummagene). Names were converted to human gene symbols, whatever the organism studied; row order is not kept.

Genes (8): C2, C3, C7, C12orf57, C5, C4A, C9, C6
Column: CIN2015-427965.nxml--Failure_label
Caption: including 6 single failures and 3 simultaneous failures which are described in detail in **Table 1**  Simple and simultaneous failure modes descriptionC1C2C3C4C5C6C7C8C9C10

Paper: PMC4334624
